Paper: PMC9338531 (part 5 of 6)
Source: Rummagene, which extracts columns of genes from supplementary tables. Genes are given as human symbols even where the study used another organism, and not in the table's order.

Column: 13046_2022_2445_MOESM18_ESM.xlsx-AASE_MB231_OE-GeneID
Caption: To examine the role of ADAR, we identified AASE in **11**  Additional file 18: Table S11. AASE analysis of ADAR knockdown/knockout/overexpression cancer cell lines
Genes (1879): AAAS, AAR2, AARS2, AARSD1, AASDH, ABCA2, ABCB9, ABCC1, ABCC10, ABCD4, ABCF3, ABCG1, ABHD3, ABI1, ABL1, ABLIM2, ACACA, ACAD10, ACAD11, ACAD9, ACADVL, ACAP2, ACAP3, ACCS, ACLY, ACOXL, ACSF2, ACTB, ACTG1, ACTR1B, ACTR3C, ADAM10, ADAM15, ADAM28, ADAM8, ADAMTS6, ADAR, ADARB1, ADAT2, ADCY6, ADCY7, ADD3, ADGRB2, ADGRL1, ADHFE1, ADNP2, ADPRM, ADSL, AFDN, AFG1L, AFG2A, AFTPH, AGAP6, AGRN, AHCYL1, AJUBA, AK4, AKNA, AKR1E2, ALAS1, ALDH16A1, ALG1L2, ALG6, ALG9, ALKBH6, ALOX5, ALS2CL, AMPD2, ANAPC1, ANAPC15, ANAPC16, ANAPC7, ANKLE2, ANKMY1, ANKRD10, ANKRD11, ANKRD26, ANKRD29, ANKRD36, ANKRD36B, ANKRD36C, ANKRD54, ANKS1A, ANKS3, ANLN, ANO6, ANTXR1, ANXA2, ANXA3, ANXA7, ANXA8, ANXA8L1, AOPEP, AP1M2, AP2M1, AP3M2, AP4E1, APAF1, APBB1IP, APBB2, APBB3, APEH, APOO, ARAP1, AREG, ARFGEF2, ARFRP1, ARHGAP27, ARHGAP32, ARHGAP4, ARHGAP45, ARHGAP5, ARHGEF1, ARHGEF25, ARHGEF40, ARHGEF7, ARID1B, ARIH2, ARL15, ARL6IP6, ARMC6, ARMC8, ARMC9, ARPC4-TTLL3, ARRDC2, ASAH2, ASAH2B, ASAP3, ASCC2, ASCC3, ASH1L, ASXL1, ATAD3A, ATF2, ATG16L1, ATG16L2, ATP13A2, ATP2B2, ATP5F1C, ATP5IF1, ATP5MG, ATP5MJ, ATP6V0A1, ATP6V0B, ATP6V1E2, ATP6V1F, ATP7A, ATPSCKMT, ATRAID, ATRNL1, ATXN2L, ATXN3, ATXN7L3, AUH, AUP1, B3GALNT2, B4GALNT4, B4GALT2, B4GALT3, BACC1, BACH1, BAG6, BAK1, BANF1, BAP1, BAZ1B, BCAR1, BCCIP, BCL2L1, BCL2L12, BCR, BDNF, BECN1, BFSP1, BID, BIN1, BIRC3, BIRC6, BIVM, BKGD, BLM, BLVRB, BMAL2, BNIP1, BPHL, BPTF, BRAT1, BRCA1, BRD10, BRD9, BRF1, BRIP1, BROX, BRPF3, BRWD3, BSG, BTN3A2, BUB1B, BUB3, BUD23, C11orf98, C14orf93, C1D, C1GALT1, C1QTNF1, C2orf92, C5orf22, C6orf136, C6orf62, C8orf58, CABIN1, CACNB1, CACNB3, CACTIN, CALHM3, CALR, CAMKK1, CAMTA2, CANX, CAP1, CAPG, CAPN12, CAPZA1, CARD10, CARD19, CARF, CARHSP1, CARMIL2, CARS1, CARS2, CASP1, CASP8, CAST, CBARP, CBX1, CCDC14, CCDC142, CCDC15, CCDC150, CCDC34, CCDC57, CCDC68, CCDC77, CCDC88B, CCDC88C, CCDC9, CCHCR1, CCM2, CCNC, CCNI2, CCNJ, CCNL1, CCNL2, CCNT2, CCNYL1, CCT2, CCT3, CCT4, CCT5, CD151, CD276, CD2AP, CD302, CD74, CD99L2, CDAN1, CDC16, CDC20, CDC42, CDC42SE1, CDC45, CDC6, CDC7, CDH11, CDK1, CDK11B, CDK13, CDK16, CDK5RAP1, CDK5RAP3, CDKN3, CDON, CELF1, CEMIP, CENPK, CENPV, CEP128, CEP131, CEP164, CEP192, CEP295, CEP41, CEP43, CEP55, CERS4, CERT1, CFAP119, CFAP251, CFAP298-TCP10L, CFB, CFLAR, CHCHD5, CHCHD6, CHD4, CHD6, CHD9, CHEK1, CHFR, CHI3L2, CHIC1, CHKB, CHMP2A, CHMP4A, CHRNB1, CHTF18, CIAO2B, CIAO3, CIART, CIPC, CIT, CIZ1, CKAP5, CLASRP, CLCC1, CLCN2, CLDND1, CLIC1, CLIC3, CLINT1, CLK3, CLMN, CLN3, CLTA, CLTC, CLTCL1, CMIP, CNBP, CNGA1, CNIH3, CNOT1, CNOT2, CNOT6, CNPY2, CNPY3, COL24A1, COL27A1, COL7A1, COMMD3, COP1, COPRS, COPS7A, COQ8B, COX15, COX4I1, CPLANE1, CPNE7, CPQ, CPSF1, CREB1, CRIM1, CRYBB3, CSE1L, CSNK1A1, CSNK1G2, CSNK2A2, CSNK2B, CSRNP2, CTBP2, CTCF, CTDSPL, CTNNA1, CTNNBIP1, CTNNBL1, CTSA, CTSB, CTSZ, CTTN, CUEDC1, CUL7, CUL9, CXCL2, CYB561, CYB561A3, CYB561D2, CYB5B, CYBC1, CYBRD1, CYCS, CYLD, CYP24A1, CYRIB, CYTH2, DAG1, DAP3, DAZAP1, DBI, DBT, DCAF11, DCAF4, DCAF8, DCTN1, DDHD2, DDX17, DDX18, DDX21, DDX23, DDX3X, DDX47, DDX5, DDX50, DDX60L, DEK, DENND2B, DENND2D, DENND3, DENND4B, DENND5B, DESI2, DFFB, DGKA, DGKD, DGKH, DHFR, DHRS1, DHRS4L2, DHX29, DHX37, DHX9, DIAPH2, DIAPH3, DIP2A, DIS3L2, DLG1, DLG3, DLGAP5, DLK2, DMAC2L, DMTF1, DNAAF9, DNAH2, DNAJA1, DNAJB6, DNAJC24, DNAJC6, DNASE1, DNM1, DNMT1, DOC2A, DOCK1, DOCK6, DOP1B, DPF1, DPM1, DPP8, DPP9, DPY19L3, DPY19L4, DPY30, DRC8, DRG1, DROSHA, DRP2, DST, DTL, DTWD1, DTX2, DTX3, DUS3L, DUSP12, DYM, DYNC2I2, DYNLL1, DYNLRB1, DYNLT2B, DYRK1A, E2F3, E2F4, E4F1, EBF4, EBP, ECE1, ECHDC1, ECPAS, EDC3, EDF1, EDRF1, EEF1A1, EEF1D, EEF1G, EFEMP1, EFHC1, EGFL7, EGFL8, EGLN2, EI24, EIF2B5, EIF2D, EIF3CL, EIF3H, EIF3K, EIF3M, EIF4B, EIF4G1, EIF4G2, EIF4H, EIF6, ELAC2, ELF3, ELL2, ELOF1, ELOVL1, ELP2, ELP5, EMC1, EME1, EMILIN2, EML5, EMSY, ENDOV, ENO3, ENTPD5, ENTPD6, EPB41L1, EPB41L5, EPC1, EPOR, EPS8, ERCC1, ERCC2, ERCC6L2, ERFE, ERH, ESCO1, ETV4, EVA1A, EVPL, EXOC6B, EXOG, EXTL3, EZH2, F3, FAAP100, FADS2, FADS3, FAH, FAHD2B, FAM111A, FAM114A1, FAM13B, FAM177A1, FAM193B, FAM219A, FAM219B, FAM228B, FAM3A, FAM50A, FANCA, FANCI, FASN, FASTK, FASTKD2, FAT1, FBH1, FBXL13, FBXL19, FBXL5, FBXL6, FBXO31, FBXO38, FBXO41, FBXO44, FBXW10B, FBXW5, FBXW7, FBXW8, FCHSD1, FCSK, FDPS, FER, FERRY3, FGFR3, FGFRL1, FHOD1, FHOD3, FIGNL1, FIP1L1, FIRRM, FKBP7, FLII, FLNA, FLNB, FLOT1, FLOT2, FMNL2, FNDC3A, FOCAD, FOXP1, FRMD4A, FRMD6, FSTL3, FUCA2, G2E3, G3BP2, GABARAP, GABBR1, GABRE, GALK2, GALNT13, GALNT7, GALT, GAMT, GAPDH, GAPVD1, GAR1, GART, GAS2L3, GATAD2A, GBA1, GBP6, GCN1, GDAP2, GEMIN4, GGA1, GIGYF1, GINS1, GIPR, GLE1, GLG1, GLI2, GLI4, GLS, GLUD1, GLYR1, GMEB2, GMFB, GNB1, GNG12, GOLGA3, GOLGA4, GOLGB1, GON4L, GORASP1, GOSR2, GPAT2, GPAT4, GPBP1L1, GPR153, GPR155, GPR161, GPS2, GPX4, GRB10, GRIK4, GRINA, GRWD1, GSDMD, GSN, GTF2H2, GTF2I, GTPBP1, GTPBP10, GUF1, HARS1, HARS2, HCFC1, HDAC11, HDHD5, HDIP1, HDX, HEATR5A, HEATR6, HECTD1, HECTD2, HERC2, HEXA, HGS, HIKESHI, HINFP, HIRIP3, HJURP, HLA-B, HLA-DMA, HM13, HMCES, HMGA1, HMGN1, HMGXB3, HNRNPH3, HP1BP3, HPCAL1, HPS1, HPS3, HS6ST1, HSD3B7, HSP90AB1, HSPBP1, HSPD1, HSPE1-MOB4, HUS1, HUWE1, HYCC1, HYCC2, IARS2, ICAM2, IDH3B, IDH3G, IDS, IFI27L1, IFI6, IFIT3, IFT25, IFT27, IFT54, IFT88, IGF2BP3, IL11, IL17RE, IL36R, IL6, IL6ST, ILF3, IMMP2L, IMMT, INO80E, INPP1, INPP4A, INPP5K, INPPL1, INSIG1, INTS11, INTS3, INTS4, INTS7, IPO13, IQCH, IRF3, IRF5, IRF7, IRF9, ISG15, ISYNA1, ITGA3, ITGB1, ITGB1BP1, ITGB4, ITIH4, ITPR3, ITPRID2, IZUMO4, JMY, JTB, JUP, KANTR, KAT6A, KATNA1, KATNAL1, KBTBD2, KCNN4, KCNQ5, KCTD17, KCTD20, KCTD7, KDM3A, KDM4A, KDM5B, KDM8, KIAA0232, KIAA0586, KIAA1671, KIF1B, KIF20B, KIF21A, KIF22, KIF23, KIF27, KIF9, KIFC1, KIFC3, KIN, KLC2, KLC3, KLF4, KLHDC1, KLHL15, KLHL8, KLKB1, KMT2A, KMT2C, KMT5A, KMT5B, KMT5C, KPNA1, KPNA5, KRABD3, KRABD4, KRIT1, KRR1, KRT15, KYNU, L3HYPDH, L3MBTL1, LAMA3, LAMA5, LAMB2, LARP4, LCOR, LCORL, LDAF1, LDHA, LDLR, LDLRAD3, LETMD1, LGALS1, LIAS, LIG3, LIMCH1, LIN7B, LLGL1, LMBR1L, LMNA, LMNB1, LMNTD2, LPCAT4, LPIN1, LPIN3, LPP, LRBA, LRP6, LRP8, LRR1, LRRC34, LRRC40, LSM7, LTBR, LUC7L3, LYRM7, MACF1, MADD, MAIP1, MAMDC4, MAN2A1, MAN2A2, MAN2C1, MANEAL, MAP2, MAP2K3, MAP2K5, MAP3K10, MAP4, MAP4K4, MAP4K5, MAPDA, MAPK12, MAPK13, MAPK3, MAPK7, MAPK8IP3, MAPK9, MAPKAP1, MARCHF8, MARK1, MAST1, MAVS, MB, MBNL3, MBOAT2, MBP, MCOLN3, MDFIC, ME3, MED1, MED17, MED25, MEF2A, MEGF8, MEIG1, MELK, METAP1, METTL17, METTL21A, METTL3, METTL5, METTL6, MFAP2, MFGE8, MFSD11, MFSD8, MGAT4B, MGST1, MIB2, MICAL2, MICALL2, MICU2, MINDY3, MINK1, MKNK1, MKNK2, MLH1, MLLT10, MLX, MMS19, MOK, MPDU1, MPDZ, MPG, MPP3, MPPE1, MPST, MRGBP, MRPL20, MRPL24, MRPS10, MRPS21, MRPS27, MRPS28, MSANTD3, MSH6, MSLN, MST1R, MSTO1, MT1E, MTA2, MTARC1, MTCH1, MTERF1, MTF2, MTFR1, MTG1, MTHFD2L, MTHFSD, MTMR11, MTMR12, MTO1, MTR, MTRF1L, MTSS2, MUS81, MUTYH, MVD, MX1, MX2, MYBBP1A, MYBL1, MYEOV, MYL6, MYL9, MYNN, MYO15B, MYO18A, MYO19, MYO1F, MYO6, MYPN, MZT2A, N4BP2, NAA16, NACC2, NAF1, NAMPT, NAP1L4, NAPA, NARS2, NAT9, NBEAL1, NBEAL2, NBPF1, NBPF11, NBPF12, NBPF14, NBPF15, NBPF19, NBPF26, NBPF9, NCAPD3, NCAPG2, NCBP2, NCDN, NCK1, NCKIPSD, NCOA2, NCOA4, NCOA6, NCOR2, NCSTN, NDOR1, NDUFA12, NDUFAF7, NDUFB1, NDUFB5, NDUFS5, NEDD1, NEK6, NELFB, NELFCD, NELFE, NETO2, NEU3, NEURL4, NFATC2IP, NFIX, NFYB, NGEF, NGF, NIBAN2, NIF3L1, NINL, NIPA1, NIPA2, NISCH, NIT1, NKAPD1, NLK, NLRP1, NLRX1, NMNAT1, NMRAL1, NMT2, NOC2L, NOL11, NOL4L, NOP56, NPC1, NPEPPS, NPHP4, NPIPB5, NPLOC4, NPR2, NPRL2, NQO2, NR4A1, NR4A2, NRBP2, NSD1, NSD2, NSUN4, NT5C2, NT5DC2, NT5M, NUAK1, NUDT17, NUDT5, NUMA1, NUP133, NUP153, NUP42, NUP85, NUP98, OCEL1, ODF2L, OGFOD2, OGFR, OGFRL1, OGT, OLFML2B, OPA1, OPHN1, ORC2, ORC3, ORC4, OSBPL2, OTUD4, OXLD1, OXNAD1, P2RX5, P4HTM, PABPC1L, PAFAH1B2, PAK1, PALM2AKAP2, PAN3, PAPOLG, PARG, PARL, PBRM1, PCDH7, PCED1A, PCGF6, PCMT1, PCNT, PCNX1, PCNX3, PCSK7, PDCD10, PDCD5, PDCD6, PDE11A, PDE6D, PDGFRB, PDK1, PDS5A, PDXDC1, PEAK1, PER1, PES1, PEX10, PEX6, PFDN6, PFKFB4, PFKL, PGAP3, PGBD1, PGCKA1, PHF1, PHF21A, PHF7, PHF8, PHKG2, PHLPP2, PHPT1, PHRF1, PHTF1, PHYHD1, PHYKPL, PICALM, PIEZO1, PIGT, PIGU, PIGX, PIKFYVE, PILRB, PIN1, PISD, PKD1, PKM, PKP3, PKP4, PLA2G15, PLAAT5, PLAU, PLCD1, PLCD3, PLCD4, PLD1, PLD2, PLD3, PLEC, PLEK2, PLEKHA1, PLEKHA2, PLEKHA7, PLEKHA8, PLEKHB2, PLEKHH1, PLEKHJ1, PLEKHM2, PLK2, PLK3, PLOD3, PLPP5, PLS3, PLXNB1, PLXNB3, PLXND1, PMS2, PNISR, PNPLA3, POFUT2, POGLUT1, POGLUT2, POGZ, POLA2, POLD3, POLE, POLI, POLL, POLR1C, POLR1G, POLR3GL, POMGNT1, POMT2, PPARA, PPCDC, PPFIBP2, PPIA, PPIE, PPIP5K1, PPM1K, PPP1CA, PPP1R10, PPP1R14B, PPP1R7, PPP2R1B, PPP2R5B, PPP3CB, PPP3CC, PPP4C, PPP4R3B, PPP6R2, PPP6R3, PRELID1, PRKCSH, PRKD3, PRKX, PRLR, PRPF38B, PRPF39, PRPF40A, PRSS12, PRUNE1, PSEN1, PSIP1, PSMB4, PSMB5, PSMB9, PSMD13, PSMD2, PSME2, PSME4, PSMG1, PSMG4, PSPC1, PSPH, PTGER4, PTGS1, PTGS2, PTOV1, PTPA, PTPDC1, PTPN12, PTPN20, PTPRF, PTPRM, PTPRU, PXDC1, PXYLP1, PYGO1, QTRT1, R3HCC1L, RAB17, RAB22A, RAB26, RAB28, RAB29, RAB3GAP1, RAB5A, RAB5B, RABEPK, RABGGTA, RACK1, RAD51, RAD51C, RAD51D, RAD54L, RALGAPB, RALGPS2, RALY, RANBP17, RANGAP1, RAPGEF2, RAPGEF3, RAPH1, RASA1, RASSF7, RASSF8, RB1CC1, RBBP8, RBM28, RBM39, RBM41, RBM5, RBSN, RCAN3, RDH13, RDX, RECQL5, RELA, RER1, RERE, REX1BD, REXO2, RFC2, RFC4, RFC5, RFK, RFWD3, RGL2, RGS19, RGS3, RHBDD1, RHBDF1, RHBDF2, RHEB, RHEBL1, RHOQ, RHPN1, RIC8A, RILP, RIN1, RIPOR1, RIT1, RMC1, RNASEH2A, RNASEH2B, RNF103-CHMP3, RNF114, RNF115, RNF121, RNF123, RNF126, RNF13, RNF138, RNF14, RNF145, RNF185, RNF20, RNF213, RNF24, RNF32, RNF38, RNF8, RNGTT, RNH1, RNLS, RO60, ROCK2, RPE, RPF2, RPH3AL, RPL10, RPL10A, RPL11, RPL13, RPL23, RPL24, RPL27, RPL27A, RPL32, RPL35A, RPL37, RPL5, RPL7, RPL7A, RPL7L1, RPL8, RPLP0, RPLP2, RPN1, RPS11, RPS14, RPS15, RPS5, RPS6KA2, RPS6KA3, RPS6KB1, RPS6KB2, RPS6KC1, RPS9, RPTOR, RRAS, RREB1, RRM2, RRP12, RRP7A, RTEL1, RUFY3, RUSC1, RUVBL1, RWDD1, S100A6, SAE1, SAFB2, SAP18, SAP30BP, SAR1A, SARAF, SAT1, SAT2, SBDS, SBNO1, SBNO2, SCAMP1, SCAPER, SCG5, SCMH1, SCML1, SCN9A, SCNN1A, SCRIB, SCYL1, SDC1, SDCBP, SDCCAG8, SDR16C5, SDR39U1, SEC13, SEC16A, SEC22C, SEC31A, SELENON, SELENOW, SEMA3B, SEMA4B, SENP2, SENP6, SEPTIN11, SEPTIN2, SEPTIN5, SEPTIN7, SEPTIN9, SERF2, SERPINE1, SETD5, SETDB1, SETDB2, SETMAR, SF1, SFI1, SFMBT1, SFXN4, SFXN5, SGF29, SGK1, SGK3, SGMS1, SGMS2, SGSM3, SH2B2, SH2D5, SH3D19, SH3GLB2, SH3YL1, SHC1, SHC3, SHISA5, SHMT1, SHMT2, SHOX2, SHROOM1, SIGIRR, SIGMAR1, SIL1, SIPA1L1, SIVA1, SKA3, SKP1, SLBP, SLC16A3, SLC1A3, SLC1A4, SLC20A1, SLC22A3, SLC22A5, SLC25A1, SLC25A19, SLC25A36, SLC25A43, SLC29A1, SLC29A2, SLC2A8, SLC30A6, SLC35A1, SLC35A2, SLC35A5, SLC35B1, SLC35B2, SLC35D4, SLC35F2, SLC35H1, SLC36A4, SLC38A1, SLC38A6, SLC39A9, SLC41A3, SLC44A3, SLC4A11, SLC4A3, SLC50A1, SLC75A1, SLC7A11, SLC7A6, SLC9C2, SMAD4, SMARCA4, SMARCD3, SMC2, SMC4, SMCHD1, SMG7, SMIM13, SMOX, SMTN, SMU1, SMUG1, SMURF2, SNAP47, SND1, SNPH, SNRNP200, SNTA1, SNX13, SNX16, SNX25, SOCS7, SORBS2, SORL1, SP140, SP140L, SPAG1, SPAG4, SPATS2, SPC24, SPEF2, SPG21, SPIN1, SPNS1, SPOP, SPRED3, SPTLC1, SRA1, SREK1IP1, SRGAP2, SRM, SRRM2, SRSF1, SRSF3, SRSF7, SSBP1, SSH3, ST3GAL3, ST3GAL4, ST3GAL5, ST8SIA6, STAC, STARD4, STAT4, STAT6, STAU2, STEAP2, STIL, STIMATE-MUSTN1, STING1, STK10, STK33, STK40, STRADA, STRIP1, STRIP2, STT3A, STX1A, STXBP2, STYK1, SUB1, SUCLG2, SUGP1, SUMF2, SURF2, SUV39H2, SVIL, SYNE1, SYNE2, SYNGR2, SYNJ2, SYNJ2BP-COX16, TADA2A, TAF13, TAF1C, TAF2, TANK, TAOK1, TAPT1, TARS1, TARS3, TASOR, TATDN1, TBC1D12, TBC1D17, TBC1D24, TBC1D25, TBC1D32, TBC1D5, TBCE, TBCEL, TBXAS1, TCFL5, TCIRG1, TCP1, TCTN1, TCTN2, TCTN3, TDP1, TECPR2, TEDC1, TENT4A, TEX30, TFCP2, TFPI, TFPT, TFR2, TGFA, TGIF1, TGIF2-RAB5IF, THADA, THAP7, THBS3, THRAP3, THRB, THTPA, THUMPD3, TIMM50, TIMM8B, TIMP1, TINAGL1, TIPIN, TJAP1, TM7SF2, TM9SF4, TMBIM4, TMC5, TMC6, TMCC1, TMCO4, TMCO6, TMED1, TMEM101, TMEM106C, TMEM123, TMEM126A, TMEM138, TMEM14C, TMEM164, TMEM165, TMEM168, TMEM214, TMEM216, TMEM218, TMEM245, TMEM263, TMEM39A, TMEM39B, TMEM42, TMEM51, TMEM63A, TMEM71, TMEM79, TMEM91, TMEM94, TMUB1, TNFRSF25, TNIP1, TNK2, TNPO2, TNRC18, TNRC6A, TOGARAM1, TOGARAM2, TONSL, TOP2A, TOP3B, TOP6BL, TOPBP1, TOR1AIP2, TOR4A, TP53I11, TP53I3, TPCN1, TPGS2, TPK1, TPM1, TPMT, TPST1, TPST2, TRAF6, TRAM2, TRANK1, TRAPPC8, TRDMT1, TRIM21, TRIM26, TRIM27, TRIM28, TRIM3, TRIM36, TRIM38, TRIM5, TRIM6, TRIM7, TRIO, TRIT1, TRMT1, TRMT10B, TROAP, TRPC4AP, TRPT1, TSC1, TSC2, TSEN34, TSG101, TSLIG1, TSNAXIP1, TSPAN4, TTC12, TTC7A, TTI1, TTI2, TTLL11, TTLL3, TTLL5, TUBA4A, TUBB4B, TUBB6, TUFM, TUSC3, TVP23C, TXLNA, TXN2, TXNL4A, TXNRD2, TXNRD3, TYK2, TYRO3, UBE2C, UBE2D4, UBE2F, UBE2M, UBE3A, UBE3C, UBE3D, UBL5, UBQLN4, UBR3, UBTF, UBXN6, UCHL5, UCK2, UCKL1, UEVLD, UGGT2, UGP2, UNC119B, UNC13D, UNKL, UPP1, UQCRC1, UROD, USE1, USP11, USP19, USP25, USP34, USP39, USP40, USP53, USP7, USP9X, UTP18, UTP23, VAPA, VCP, VEZT, VHL, VIPAS39, VIPR1, VMP1, VPS11, VPS13B, VPS16, VPS18, VPS29, VPS33B, VPS36, VPS4A, VPS52, VRK2, WAC, WASHC2A, WASHC4, WDFY2, WDR1, WDR11, WDR19, WDR24, WDR27, WDR35, WDR41, WDR53, WDR62, WDR73, WDR76, WDR90, WDR97, WDSUB1, WNK3, WWP1, XAGE1A, XKR8, XKR9, XRCC3, XRN1, XYLB, YJEFN3, YJU2B, YKT6, YOD1, YWHAZ, YY1, ZBTB17, ZBTB35, ZBTB40, ZC3H11A, ZC3H18, ZC3H7B, ZCCHC17, ZCCHC7, ZDHHC6, ZFAND2B, ZFP1, ZFX, ZFYVE19, ZFYVE28, ZGRF1, ZKSCAN1, ZMYM1, ZMYND8, ZNF107, ZNF133, ZNF141, ZNF146, ZNF181, ZNF182, ZNF195, ZNF205, ZNF248, ZNF254, ZNF26, ZNF266, ZNF274, ZNF292, ZNF320, ZNF324B, ZNF334, ZNF335, ZNF33A, ZNF395, ZNF419, ZNF43, ZNF445, ZNF451, ZNF462, ZNF512B, ZNF518A, ZNF527, ZNF528, ZNF532, ZNF544, ZNF554, ZNF562, ZNF566, ZNF568, ZNF569, ZNF616, ZNF639, ZNF649, ZNF668, ZNF696, ZNF707, ZNF718, ZNF721, ZNF749, ZNF76, ZNF772, ZNF778, ZNF821, ZNF83, ZNF841, ZNF862, ZNF880, ZNF91, ZNF93, ZNG1F, ZRANB3, ZSCAN20, ZSCAN30, ZSCAN31, ZSCAN32, ZSWIM7, ZSWIM8, ZUP1, ZYG11B, ZZZ3

Column: 13046_2022_2445_MOESM18_ESM.xlsx-AASE_MB231_OE-geneSymbol
Caption: To examine the role of ADAR, we identified AASE in **11**  Additional file 18: Table S11. AASE analysis of ADAR knockdown/knockout/overexpression cancer cell lines
Genes (1873): AAAS, AAR2, AARS2, AARSD1, AASDH, ABCA2, ABCB9, ABCC1, ABCC10, ABCD4, ABCF3, ABCG1, ABHD3, ABI1, ABL1, ABLIM2, ACACA, ACAD10, ACAD11, ACAD9, ACADVL, ACAP2, ACAP3, ACCS, ACLY, ACOXL, ACSF2, ACTB, ACTG1, ACTR1B, ACTR3C, ADAM10, ADAM15, ADAM28, ADAM8, ADAMTS6, ADAR, ADARB1, ADAT2, ADCY6, ADCY7, ADD3, ADGRB2, ADGRL1, ADHFE1, ADNP2, ADPRM, ADSL, AFDN, AFG1L, AFG2A, AFTPH, AGAP6, AGRN, AHCYL1, AJUBA, AK4, AKNA, AKR1E2, ALAS1, ALDH16A1, ALG1L2, ALG6, ALG9, ALKBH6, ALOX5, ALS2CL, AMPD2, ANAPC1, ANAPC15, ANAPC16, ANAPC7, ANKLE2, ANKMY1, ANKRD10, ANKRD11, ANKRD26, ANKRD29, ANKRD36, ANKRD36B, ANKRD36C, ANKRD54, ANKS1A, ANKS3, ANLN, ANO6, ANTXR1, ANXA2, ANXA3, ANXA7, ANXA8, ANXA8L1, AOPEP, AP1M2, AP2M1, AP3M2, AP4E1, APAF1, APBB1IP, APBB2, APBB3, APEH, APOO, ARAP1, AREG, ARFGEF2, ARFRP1, ARHGAP27, ARHGAP32, ARHGAP4, ARHGAP45, ARHGAP5, ARHGEF1, ARHGEF25, ARHGEF40, ARHGEF7, ARID1B, ARIH2, ARL15, ARL6IP6, ARMC6, ARMC8, ARMC9, ARPC4-TTLL3, ARRDC2, ASAH2, ASAH2B, ASAP3, ASCC2, ASCC3, ASH1L, ASXL1, ATAD3A, ATF2, ATG16L1, ATG16L2, ATP13A2, ATP2B2, ATP5F1C, ATP5IF1, ATP5MG, ATP5MJ, ATP6V0A1, ATP6V0B, ATP6V1E2, ATP6V1F, ATP7A, ATPSCKMT, ATRAID, ATRNL1, ATXN2L, ATXN3, ATXN7L3, AUH, AUP1, B3GALNT2, B4GALNT4, B4GALT2, B4GALT3, BACC1, BACH1, BAG6, BAK1, BANF1, BAP1, BAZ1B, BCAR1, BCCIP, BCL2L1, BCL2L12, BCR, BDNF, BECN1, BFSP1, BID, BIN1, BIRC3, BIRC6, BIVM, BKGD, BLM, BLVRB, BMAL2, BNIP1, BPHL, BPTF, BRAT1, BRCA1, BRD10, BRD9, BRF1, BRIP1, BROX, BRPF3, BRWD3, BSG, BTN3A2, BUB1B, BUB3, BUD23, C11orf98, C14orf93, C1D, C1GALT1, C1QTNF1, C2orf92, C5orf22, C6orf136, C6orf62, C8orf58, CABIN1, CACNB1, CACNB3, CACTIN, CALHM3, CALR, CAMKK1, CAMTA2, CANX, CAP1, CAPG, CAPN12, CAPZA1, CARD10, CARD19, CARF, CARHSP1, CARMIL2, CARS1, CARS2, CASP1, CASP8, CAST, CBARP, CBX1, CCDC14, CCDC142, CCDC15, CCDC150, CCDC34, CCDC57, CCDC68, CCDC77, CCDC88B, CCDC88C, CCDC9, CCHCR1, CCM2, CCNC, CCNI2, CCNJ, CCNL1, CCNL2, CCNT2, CCNYL1, CCT2, CCT3, CCT4, CCT5, CD151, CD276, CD2AP, CD302, CD74, CD99L2, CDAN1, CDC16, CDC20, CDC42, CDC42SE1, CDC45, CDC6, CDC7, CDH11, CDK1, CDK11B, CDK13, CDK16, CDK5RAP1, CDK5RAP3, CDKN3, CDON, CELF1, CEMIP, CENPK, CENPV, CEP128, CEP131, CEP164, CEP192, CEP295, CEP41, CEP43, CEP55, CERS4, CERT1, CFAP119, CFAP251, CFB, CFLAR, CHCHD5, CHCHD6, CHD4, CHD6, CHD9, CHEK1, CHFR, CHI3L2, CHIC1, CHKB, CHMP2A, CHMP4A, CHRNB1, CHTF18, CIAO2B, CIAO3, CIART, CIPC, CIT, CIZ1, CKAP5, CLASRP, CLCC1, CLCN2, CLDND1, CLIC1, CLIC3, CLINT1, CLK3, CLMN, CLN3, CLTA, CLTC, CLTCL1, CMIP, CNBP, CNGA1, CNIH3, CNOT1, CNOT2, CNOT6, CNPY2, CNPY3, COL24A1, COL27A1, COL7A1, COMMD3, COP1, COPRS, COPS7A, COQ8B, COX15, COX4I1, CPLANE1, CPNE7, CPQ, CPSF1, CREB1, CRIM1, CRYBB3, CSE1L, CSNK1A1, CSNK1G2, CSNK2A2, CSNK2B, CSRNP2, CTBP2, CTCF, CTDSPL, CTNNA1, CTNNBIP1, CTNNBL1, CTSA, CTSB, CTSZ, CTTN, CUEDC1, CUL7, CUL9, CXCL2, CYB561, CYB561A3, CYB561D2, CYB5B, CYBC1, CYBRD1, CYCS, CYLD, CYP24A1, CYRIB, CYTH2, DAG1, DAP3, DAZAP1, DBI, DBT, DCAF11, DCAF4, DCAF8, DCTN1, DDHD2, DDX17, DDX18, DDX21, DDX23, DDX3X, DDX47, DDX5, DDX50, DDX60L, DEK, DENND2B, DENND2D, DENND3, DENND4B, DENND5B, DESI2, DFFB, DGKA, DGKD, DGKH, DHFR, DHRS1, DHRS4L2, DHX29, DHX37, DHX9, DIAPH2, DIAPH3, DIP2A, DIS3L2, DLG1, DLG3, DLGAP5, DLK2, DMAC2L, DMTF1, DNAAF9, DNAH2, DNAJA1, DNAJB6, DNAJC24, DNAJC6, DNASE1, DNM1, DNMT1, DOC2A, DOCK1, DOCK6, DOP1B, DPF1, DPM1, DPP8, DPP9, DPY19L3, DPY19L4, DPY30, DRC8, DRG1, DROSHA, DRP2, DST, DTL, DTWD1, DTX2, DTX3, DUS3L, DUSP12, DYM, DYNC2I2, DYNLL1, DYNLRB1, DYNLT2B, DYRK1A, E2F3, E2F4, E4F1, EBF4, EBP, ECE1, ECHDC1, ECPAS, EDC3, EDF1, EDRF1, EEF1A1, EEF1D, EEF1G, EFEMP1, EFHC1, EGFL7, EGFL8, EGLN2, EI24, EIF2B5, EIF2D, EIF3CL, EIF3H, EIF3K, EIF3M, EIF4B, EIF4G1, EIF4G2, EIF4H, EIF6, ELAC2, ELF3, ELL2, ELOF1, ELOVL1, ELP2, ELP5, EMC1, EME1, EMILIN2, EML5, EMSY, ENDOV, ENO3, ENTPD5, ENTPD6, EPB41L1, EPB41L5, EPC1, EPOR, EPS8, ERCC1, ERCC2, ERCC6L2, ERFE, ERH, ESCO1, ETV4, EVA1A, EVPL, EXOC6B, EXOG, EXTL3, EZH2, F3, FAAP100, FADS2, FADS3, FAH, FAHD2B, FAM111A, FAM114A1, FAM13B, FAM177A1, FAM193B, FAM219A, FAM219B, FAM228B, FAM3A, FAM50A, FANCA, FANCI, FASN, FASTK, FASTKD2, FAT1, FBH1, FBXL13, FBXL19, FBXL5, FBXL6, FBXO31, FBXO38, FBXO41, FBXO44, FBXW10B, FBXW5, FBXW7, FBXW8, FCHSD1, FCSK, FDPS, FER, FERRY3, FGFR3, FGFRL1, FHOD1, FHOD3, FIGNL1, FIP1L1, FIRRM, FKBP7, FLII, FLNA, FLNB, FLOT1, FLOT2, FMNL2, FNDC3A, FOCAD, FOXP1, FRMD4A, FRMD6, FSTL3, FUCA2, G2E3, G3BP2, GABARAP, GABBR1, GABRE, GALK2, GALNT13, GALNT7, GALT, GAMT, GAPDH, GAPVD1, GAR1, GART, GAS2L3, GATAD2A, GBA1, GBP6, GCN1, GDAP2, GEMIN4, GGA1, GIGYF1, GINS1, GIPR, GLE1, GLG1, GLI2, GLI4, GLS, GLUD1, GLYR1, GMEB2, GMFB, GNB1, GNG12, GOLGA3, GOLGA4, GOLGB1, GON4L, GORASP1, GOSR2, GPAT2, GPAT4, GPBP1L1, GPR153, GPR155, GPR161, GPS2, GPX4, GRB10, GRIK4, GRINA, GRWD1, GSDMD, GSN, GTF2H2, GTF2I, GTPBP1, GTPBP10, GUF1, HARS1, HARS2, HCFC1, HDAC11, HDHD5, HDIP1, HDX, HEATR5A, HEATR6, HECTD1, HECTD2, HERC2, HEXA, HGS, HIKESHI, HINFP, HIRIP3, HJURP, HLA-B, HLA-DMA, HM13, HMCES, HMGA1, HMGN1, HMGXB3, HNRNPH3, HP1BP3, HPCAL1, HPS1, HPS3, HS6ST1, HSD3B7, HSP90AB1, HSPBP1, HSPD1, HSPE1-MOB4, HUS1, HUWE1, HYCC1, HYCC2, IARS2, ICAM2, IDH3B, IDH3G, IDS, IFI27L1, IFI6, IFIT3, IFT25, IFT27, IFT54, IFT88, IGF2BP3, IL11, IL17RE, IL36R, IL6, IL6ST, ILF3, IMMP2L, IMMT, INO80E, INPP1, INPP4A, INPP5K, INPPL1, INSIG1, INTS11, INTS3, INTS4, INTS7, IPO13, IQCH, IRF3, IRF5, IRF7, IRF9, ISG15, ISYNA1, ITGA3, ITGB1, ITGB1BP1, ITGB4, ITIH4, ITPR3, ITPRID2, IZUMO4, JMY, JTB, JUP, KANTR, KAT6A, KATNA1, KATNAL1, KBTBD2, KCNN4, KCNQ5, KCTD17, KCTD20, KCTD7, KDM3A, KDM4A, KDM5B, KDM8, KIAA0232, KIAA0586, KIAA1671, KIF1B, KIF20B, KIF21A, KIF22, KIF23, KIF27, KIF9, KIFC1, KIFC3, KIN, KLC2, KLC3, KLF4, KLHDC1, KLHL15, KLHL8, KLKB1, KMT2A, KMT2C, KMT5A, KMT5B, KMT5C, KPNA1, KPNA5, KRABD3, KRABD4, KRIT1, KRR1, KRT15, KYNU, L3HYPDH, L3MBTL1, LAMA3, LAMA5, LAMB2, LARP4, LCOR, LCORL, LDAF1, LDHA, LDLR, LDLRAD3, LETMD1, LGALS1, LIAS, LIG3, LIMCH1, LIN7B, LLGL1, LMBR1L, LMNA, LMNB1, LMNTD2, LPCAT4, LPIN1, LPIN3, LPP, LRBA, LRP6, LRP8, LRR1, LRRC34, LRRC40, LSM7, LTBR, LUC7L3, LYRM7, MACF1, MADD, MAIP1, MAMDC4, MAN2A1, MAN2A2, MAN2C1, MANEAL, MAP2, MAP2K3, MAP2K5, MAP3K10, MAP4, MAP4K4, MAP4K5, MAPDA, MAPK12, MAPK13, MAPK3, MAPK7, MAPK8IP3, MAPK9, MAPKAP1, MARK1, MAST1, MATR3, MAVS, MB, MBNL3, MBOAT2, MBP, MCOLN3, MDFIC, ME3, MED1, MED17, MED25, MEF2A, MEGF8, MEIG1, MELK, METAP1, METTL17, METTL21A, METTL3, METTL5, METTL6, MFAP2, MFGE8, MFSD11, MFSD8, MGAT4B, MGST1, MIB2, MICAL2, MICALL2, MICU2, MINDY3, MINK1, MKNK1, MKNK2, MLH1, MLLT10, MLX, MMS19, MOK, MPDU1, MPDZ, MPG, MPP3, MPPE1, MPST, MRGBP, MRPL20, MRPL24, MRPS10, MRPS21, MRPS27, MRPS28, MSANTD3, MSH6, MSLN, MST1R, MSTO1, MT1E, MTA2, MTCH1, MTERF1, MTF2, MTFR1, MTG1, MTHFD2L, MTHFSD, MTMR11, MTMR12, MTO1, MTR, MTRF1L, MTSS2, MUS81, MUTYH, MVD, MX1, MX2, MYBBP1A, MYBL1, MYEOV, MYL6, MYL9, MYNN, MYO15B, MYO18A, MYO19, MYO1F, MYO6, MYPN, MZT2A, N4BP2, NAA16, NACC2, NAF1, NAMPT, NAP1L4, NAPA, NARS2, NAT9, NBEAL1, NBEAL2, NBPF1, NBPF11, NBPF12, NBPF14, NBPF15, NBPF19, NBPF26, NBPF9, NCAPD3, NCAPG2, NCBP2, NCDN, NCK1, NCKIPSD, NCOA2, NCOA4, NCOA6, NCOR2, NCSTN, NDOR1, NDUFA12, NDUFAF7, NDUFB1, NDUFB5, NDUFS5, NEDD1, NEK6, NELFB, NELFCD, NELFE, NETO2, NEU3, NEURL4, NFATC2IP, NFIX, NFYB, NGEF, NGF, NIBAN2, NIF3L1, NINL, NIPA1, NIPA2, NISCH, NIT1, NKAPD1, NLK, NLRP1, NLRX1, NMNAT1, NMRAL1, NMT2, NOC2L, NOL11, NOL4L, NOP56, NPC1, NPEPPS, NPHP4, NPIPB5, NPLOC4, NPR2, NPRL2, NQO2, NR4A1, NR4A2, NRBP2, NSD1, NSD2, NSUN4, NT5C2, NT5DC2, NT5M, NUAK1, NUDT17, NUDT5, NUMA1, NUP133, NUP153, NUP42, NUP85, NUP98, OCEL1, ODF2L, OGFOD2, OGFR, OGFRL1, OGT, OLFML2B, OPA1, OPHN1, ORC2, ORC3, ORC4, OSBPL2, OTUD4, OXLD1, OXNAD1, P2RX5, P4HTM, PABPC1L, PAFAH1B2, PAK1, PALM2AKAP2, PAN3, PAPOLG, PARG, PARL, PBRM1, PCDH7, PCED1A, PCGF6, PCMT1, PCNT, PCNX1, PCNX3, PCSK7, PDCD10, PDCD5, PDCD6, PDE11A, PDE6D, PDGFRB, PDK1, PDS5A, PDXDC1, PEAK1, PER1, PES1, PEX10, PEX6, PFDN6, PFKFB4, PFKL, PGAP3, PGBD1, PGCKA1, PHF1, PHF21A, PHF7, PHF8, PHKG2, PHLPP2, PHPT1, PHRF1, PHTF1, PHYHD1, PHYKPL, PICALM, PIEZO1, PIGT, PIGU, PIGX, PIKFYVE, PILRB, PIN1, PISD, PKD1, PKM, PKP3, PKP4, PLA2G15, PLAAT5, PLAU, PLCD1, PLCD3, PLCD4, PLD1, PLD2, PLD3, PLEC, PLEK2, PLEKHA1, PLEKHA2, PLEKHA7, PLEKHA8, PLEKHB2, PLEKHH1, PLEKHJ1, PLEKHM2, PLK2, PLK3, PLOD3, PLPP5, PLS3, PLXNB1, PLXNB3, PLXND1, PMS2, PNISR, PNPLA3, POFUT2, POGLUT1, POGLUT2, POGZ, POLA2, POLD3, POLE, POLI, POLL, POLR1C, POLR1G, POLR3GL, POMGNT1, POMT2, PPARA, PPCDC, PPFIBP2, PPIA, PPIE, PPIP5K1, PPM1K, PPP1CA, PPP1R10, PPP1R14B, PPP1R7, PPP2R1B, PPP2R5B, PPP3CB, PPP3CC, PPP4C, PPP4R3B, PPP6R2, PPP6R3, PRELID1, PRKCSH, PRKD3, PRKX, PRLR, PRPF38B, PRPF39, PRPF40A, PRRC2B, PRSS12, PRUNE1, PSEN1, PSIP1, PSMB4, PSMB5, PSMB9, PSMD13, PSMD2, PSME2, PSME4, PSMG1, PSMG4, PSPC1, PSPH, PTGER4, PTGS1, PTGS2, PTOV1, PTPA, PTPDC1, PTPN12, PTPN20, PTPRF, PTPRM, PTPRU, PXDC1, PXYLP1, PYGO1, QTRT1, R3HCC1L, RAB17, RAB22A, RAB26, RAB28, RAB29, RAB3GAP1, RAB5A, RAB5B, RABEPK, RABGGTA, RACK1, RAD51, RAD51C, RAD51D, RAD54L, RALGAPB, RALGPS2, RALY, RANBP17, RANGAP1, RAPGEF2, RAPGEF3, RAPH1, RASA1, RASSF7, RASSF8, RB1CC1, RBBP8, RBM28, RBM39, RBM41, RBM5, RBSN, RCAN3, RDH13, RDX, RECQL5, RELA, RER1, RERE, REX1BD, REXO2, RFC2, RFC4, RFC5, RFK, RFWD3, RGL2, RGS19, RGS3, RHBDD1, RHBDF1, RHBDF2, RHEB, RHEBL1, RHOQ, RHPN1, RIC8A, RILP, RIN1, RIPOR1, RIT1, RMC1, RNASEH2A, RNASEH2B, RNF103-CHMP3, RNF114, RNF115, RNF121, RNF123, RNF126, RNF13, RNF138, RNF14, RNF145, RNF185, RNF20, RNF213, RNF24, RNF32, RNF38, RNF8, RNGTT, RNH1, RNLS, RO60, ROCK2, RPE, RPF2, RPH3AL, RPL10, RPL10A, RPL11, RPL13, RPL23, RPL24, RPL27, RPL27A, RPL32, RPL35A, RPL37, RPL5, RPL7, RPL7A, RPL7L1, RPL8, RPLP0, RPLP2, RPN1, RPS11, RPS14, RPS15, RPS5, RPS6KA2, RPS6KA3, RPS6KB1, RPS6KB2, RPS6KC1, RPS9, RPTOR, RRAS, RREB1, RRM2, RRP12, RRP7A, RTEL1, RUFY3, RUSC1, RUVBL1, RWDD1, S100A6, SAE1, SAFB2, SAP18, SAP30BP, SAR1A, SARAF, SAT1, SAT2, SBDS, SBNO1, SBNO2, SCAMP1, SCAPER, SCG5, SCMH1, SCML1, SCN9A, SCNN1A, SCRIB, SCYL1, SDC1, SDCBP, SDCCAG8, SDR16C5, SDR39U1, SEC13, SEC16A, SEC22C, SEC31A, SELENON, SELENOW, SEMA3B, SEMA4B, SENP2, SENP6, SERF2, SERPINE1, SETD5, SETDB1, SETDB2, SETMAR, SF1, SFI1, SFMBT1, SFXN4, SFXN5, SGF29, SGK1, SGK3, SGMS1, SGMS2, SGSM3, SH2B2, SH2D5, SH3D19, SH3GLB2, SH3YL1, SHC1, SHC3, SHISA5, SHMT1, SHMT2, SHOX2, SHROOM1, SIGIRR, SIGMAR1, SIL1, SIPA1L1, SIVA1, SKA3, SKP1, SLBP, SLC16A3, SLC1A3, SLC1A4, SLC20A1, SLC22A3, SLC22A5, SLC25A1, SLC25A19, SLC25A36, SLC25A43, SLC29A1, SLC29A2, SLC2A8, SLC30A6, SLC35A1, SLC35A2, SLC35A5, SLC35B1, SLC35B2, SLC35D4, SLC35F2, SLC35H1, SLC36A4, SLC38A1, SLC38A6, SLC39A9, SLC41A3, SLC44A3, SLC4A11, SLC4A3, SLC50A1, SLC75A1, SLC7A11, SLC7A6, SLC9C2, SMAD4, SMARCA4, SMARCD3, SMC2, SMC4, SMCHD1, SMG7, SMIM13, SMOX, SMTN, SMU1, SMUG1, SMURF2, SNAP47, SND1, SNPH, SNRNP200, SNTA1, SNX13, SNX16, SNX25, SOCS7, SOD2, SORBS2, SORL1, SP140, SP140L, SPAG1, SPAG4, SPATS2, SPC24, SPEF2, SPG21, SPIN1, SPNS1, SPOP, SPRED3, SPTLC1, SRA1, SREK1IP1, SRGAP2, SRM, SRRM2, SRSF1, SRSF3, SRSF7, SSBP1, SSH3, ST3GAL3, ST3GAL4, ST3GAL5, ST8SIA6, STAC, STARD4, STAT4, STAT6, STAU2, STEAP2, STIL, STIMATE-MUSTN1, STING1, STK10, STK33, STK40, STRADA, STRIP1, STRIP2, STT3A, STX1A, STXBP2, STYK1, SUB1, SUCLG2, SUGP1, SUMF2, SURF2, SUV39H2, SVIL, SYNE1, SYNE2, SYNGR2, SYNJ2, SYNJ2BP-COX16, TADA2A, TAF13, TAF1C, TAF2, TANK, TAOK1, TAPT1, TARS1, TARS3, TASOR, TATDN1, TBC1D12, TBC1D17, TBC1D24, TBC1D25, TBC1D32, TBC1D5, TBCE, TBCEL, TBXAS1, TCFL5, TCIRG1, TCP1, TCTN1, TCTN2, TCTN3, TDP1, TECPR2, TEDC1, TENT4A, TEX30, TFCP2, TFPI, TFPT, TFR2, TGFA, TGIF1, TGIF2-RAB5IF, THADA, THAP7, THBS3, THRAP3, THRB, THTPA, THUMPD3, TIMM50, TIMM8B, TIMP1, TINAGL1, TIPIN, TJAP1, TM7SF2, TM9SF4, TMBIM4, TMC5, TMC6, TMCC1, TMCO4, TMCO6, TMED1, TMEM101, TMEM106C, TMEM123, TMEM126A, TMEM138, TMEM14C, TMEM164, TMEM165, TMEM168, TMEM214, TMEM216, TMEM218, TMEM245, TMEM263, TMEM39A, TMEM39B, TMEM42, TMEM51, TMEM63A, TMEM71, TMEM79, TMEM91, TMEM94, TMUB1, TNFRSF25, TNIP1, TNK2, TNPO2, TNRC18, TNRC6A, TOGARAM1, TOGARAM2, TONSL, TOP2A, TOP3B, TOP6BL, TOPBP1, TOR1AIP2, TOR4A, TP53I11, TP53I3, TPCN1, TPGS2, TPK1, TPM1, TPMT, TPST1, TPST2, TRAF6, TRAM2, TRANK1, TRAPPC8, TRDMT1, TRIM21, TRIM26, TRIM27, TRIM28, TRIM3, TRIM36, TRIM38, TRIM5, TRIM6, TRIM7, TRIO, TRIT1, TRMT1, TRMT10B, TROAP, TRPC4AP, TRPT1, TSC1, TSC2, TSEN34, TSG101, TSLIG1, TSNAXIP1, TSPAN4, TTC12, TTC7A, TTI1, TTI2, TTLL11, TTLL3, TTLL5, TUBA4A, TUBB4B, TUBB6, TUFM, TUSC3, TVP23C, TXLNA, TXN2, TXNL4A, TXNRD2, TXNRD3, TYK2, TYRO3, UBE2C, UBE2D4, UBE2F, UBE2M, UBE3A, UBE3C, UBE3D, UBL5, UBQLN4, UBR3, UBTF, UBXN6, UCHL5, UCK2, UCKL1, UEVLD, UGGT2, UGP2, UNC119B, UNC13D, UNKL, UPP1, UQCRC1, UROD, USE1, USP11, USP19, USP25, USP34, USP39, USP40, USP53, USP7, USP9X, UTP18, UTP23, VAPA, VCP, VEZT, VHL, VIPAS39, VIPR1, VMP1, VPS11, VPS13B, VPS16, VPS18, VPS29, VPS33B, VPS36, VPS4A, VPS52, VRK2, WAC, WASHC2A, WASHC4, WDFY2, WDR1, WDR11, WDR19, WDR24, WDR27, WDR35, WDR41, WDR53, WDR62, WDR73, WDR76, WDR90, WDR97, WDSUB1, WNK3, WWP1, XAGE1A, XKR8, XKR9, XRCC3, XRN1, XYLB, YJEFN3, YJU2B, YKT6, YOD1, YWHAZ, YY1, ZBTB17, ZBTB35, ZBTB40, ZC3H11A, ZC3H18, ZC3H7B, ZCCHC17, ZCCHC7, ZDHHC6, ZFAND2B, ZFP1, ZFX, ZFYVE19, ZFYVE28, ZGRF1, ZKSCAN1, ZMYM1, ZMYND8, ZNF107, ZNF133, ZNF141, ZNF146, ZNF181, ZNF182, ZNF195, ZNF205, ZNF248, ZNF254, ZNF26, ZNF266, ZNF274, ZNF292, ZNF320, ZNF324B, ZNF334, ZNF335, ZNF33A, ZNF395, ZNF419, ZNF43, ZNF445, ZNF451, ZNF462, ZNF512B, ZNF518A, ZNF527, ZNF528, ZNF532, ZNF544, ZNF554, ZNF562, ZNF566, ZNF568, ZNF569, ZNF616, ZNF639, ZNF649, ZNF668, ZNF696, ZNF707, ZNF718, ZNF721, ZNF749, ZNF76, ZNF772, ZNF778, ZNF821, ZNF83, ZNF841, ZNF862, ZNF880, ZNF91, ZNF93, ZNG1F, ZRANB3, ZSCAN20, ZSCAN30, ZSCAN31, ZSCAN32, ZSWIM7, ZSWIM8, ZUP1, ZYG11B
